Paper: PMC8045368
Gene lists read by software from the paper's tables and supplementary files (Rummagene). Names were converted to human gene symbols, whatever the organism studied; row order is not kept.

Column: 12920_2021_948_MOESM2_ESM.xlsx-Supplementary_Table_3-Supplementary_Table_3_Coverage_of_extracted_samples_of_YH_in_ACMG_59_genes
Caption: a list of 8394 putative disease-associated genes from the 6 gene sets (Additional file **2**)  Additional file 2. Supplementary Material
Genes (59): ACTA2, ACTC1, APC, APOB, ATP7B, BMPR1A, BRCA1, BRCA2, CACNA1S, COL3A1, DSC2, DSG2, DSP, FBN1, GLA, KCNH2, KCNQ1, LDLR, LMNA, MEN1, MLH1, MSH2, MSH6, MUTYH, MYBPC3, MYH11, MYH7, MYL2, MYL3, NF2, OTC, PCSK9, PKP2, PMS2, PRKAG2, PTEN, RB1, RET, RYR1, RYR2, SCN5A, SDHAF2, SDHB, SDHC, SDHD, SMAD3, SMAD4, STK11, TGFBR1, TGFBR2, TMEM43, TNNI3, TNNT2, TP53, TPM1, TSC1, TSC2, VHL, WT1

Column: 12920_2021_948_MOESM2_ESM.xlsx-Supplementary_Table_7-Unnamed_2
Caption: a list of 8394 putative disease-associated genes from the 6 gene sets (Additional file **2**)  Additional file 2. Supplementary Material
Genes (8): AR, ATP7B, CFTR, GJB2, HBB, LDLR, MMACHC, SGSH
